Paper: PMC4694679
Source: Rummagene, which extracts columns of genes from supplementary tables. Genes are given as human symbols even where the study used another organism, and not in the table's order.

Column: ott-9-021.nxml--RT-PCR_Primers
Caption: SYBR Premix Ex Taq™ (TaKaRa, Dalian, People’s Republic of China). Primers are listed in **Table 1**  RT-PCR primer sequences (all sequences from 5′ to 3′)β-actinCDK1CDK2CDK4CDK5CDK7CDK8CDK9IGFBP4IGFBP2p53p21 (CDKN1A)p18 (CDKN2C)ERαCDH1 (E-cadherin)CDH2 (N-cadherin)GATA3ELF5
Genes (11): CDK1, CDK2, CDK4, CDK5, CDK7, CDK8, CDK9, ELF5, GATA3, IGFBP2, IGFBP4
